Paper: PMC11549050
Gene lists read by software from the paper's tables and supplementary files (Rummagene). Names were converted to human gene symbols, whatever the organism studied; row order is not kept.

Column: 41588_2024_1947_MOESM4_ESM.xlsx-T2-Unnamed_61
Genes (43): ACOXL ANKH CCND3 CHMP4B COL4A2 CYTL1 DDX52 DLK1 DMRT2 EPHB4 ERN1 ERO1B FAM174A FN3KRP FOXN3 G6PD HMGA2 IKZF2 KCNK17 KCNV1 LKAAEAR1 LRIG1 MAP3K1 MAP3K15 MIDEAS MRPS6 NUDT3 OR52E1 PFKM PKIG PPARGC1A PTPRR RBM28 RFPL2 RHOU RTL1 SNX7 TANK THBS1 TIPARP TNFSF4 WNT6 ZNF19

Column: 41588_2024_1947_MOESM4_ESM.xlsx-T2-Unnamed_62
Genes (224): ABCB10 ABO ACSL1 ADAMTS9 ADCY5 ANAPC1 ANK1 ANKH APOC1 ARL15 ASCL2 ATP2A3 ATXN7 BCL11A BCL2 BCL2L11 BEND3 BEND7 BMF CACNA2D3 CALB2 CCDC92 CCND1 CCND2 CCND3 CDC123 CDKAL1 CDKL2 CDKN1B CDKN2C CEBPB CENPW CEP68 CFAP69 CITED2 CLEC14A CLK2 CMIP COBLL1 COL2A1 COL4A2 CRHR2 CTRB2 CYTL1 DEUP1 DGKB DLK1 DMRT2 DUSP9 EBF1 EPHB4 ERLIN1 ERN1 ERO1B ESRP1 ETS1 EYA1 EYA2 FAM13A FAM174A FAM185A FAM241B FBRSL1 FOXA2 FOXN3 FTO G6PD GCDH GCK GCKR GIPR GLI2 GLIS3 GLP1R GNAS GOLIM4 GPC5 GPSM1 GTSF1L HAUS6 HHEX HK1 HLA-DQA2 HMG20A HMGA1 HMGA2 HNF1A HNF1B HNF4A HORMAD2 HSF1 IDUA IGF2 IGF2BP2 IGF2BP3 IKZF2 IL20RA INSR IRS1 ITGA1 JADE2 JAZF1 KCNJ11 KCNK17 KCNQ1 KL KLF14 KLHL42 KRTAP5-6 KSR2 LAMA1 LAMB1 LDHB LEKR1 LONRF1 LPP MAP2K7 MAP3K15 MBNL1 MGA MIDEAS MRAS MRPL10 MRPS30 MRPS6 MTNR1B MYC MYO5C NDUFAF6 NEUROG3 NOTCH2 NOTCH4 OPRL1 OPTC OTULIN P2RY1 PABPC4 PAM PCGF3 PDCD4 PDE3B PDGFC PDIK1L PEPD PIM3 PKIG PLEKHA1 PLXND1 POU5F1 PPARG PPM1G PPP1R3B PRC1 PROX1 PSMD14 PTGFRN PXMP4 QSER1 RAI1 RASGRP1 RBM28 RNF6 RREB1 RSPO3 RTL1 SBNO1 SETD9 SGPL1 SHBG SHQ1 SIN3A SIPA1 SLC10A4 SLC12A8 SLC22A3 SLC25A26 SLC2A2 SLC30A8 SLCO4A1 SNX7 SPRED2 SPRY2 SRGAP2 SSPN ST6GAL1 TACC3 TBCD TBL1X TCF4 TCF7L2 TENT5C TET1 TFAP2B TFRC TGFB1 TH THADA THBS1 TLE1 TLE4 TM6SF2 TMEM154 TNFSF4 TNIK TRIM59 TSC22D2 TSHZ3 TUBG2 UBE2E2 UBE3C USP36 USP45 VEGFA VEGFB WDR11 WFS1 WNT6 ZBED3 ZBTB26 ZBTB38 ZC3H11B ZMIZ1 ZNF236 ZZEF1

Column: 41588_2024_1947_MOESM4_ESM.xlsx-T2-Unnamed_63
Genes (138): ABCB10 ABO ACSL1 ADCY5 ANK1 ANKH ARL15 ARPIN-AP3S2 ATP2A3 ATXN7 BCL2 BCL2L11 BEND3 BMF CACNA2D3 CCDC92 CCND1 CCND2 CCND3 CDKAL1 CDKL2 CDKN1B CDKN2C CLK2 CMIP COBLL1 COL4A2 CRHR2 CTRB2 DGKB DMRT2 EPHB4 ERLIN1 ERN1 ERO1B ESRP1 ETS1 EYA1 EYA2 FAM13A FAM234A FBRSL1 FOXN3 FTO G6PD GCK GCKR GIPR GLIS3 GLP1R GNAS GPSM1 HAUS6 HK1 HMGA1 HMGA2 HNF1A HNF1B HNF4A HSF1 IDUA IGF2BP2 IGF2BP3 IKZF2 INSR ITGA1 JADE2 JAZF1 KCNQ1 KSR2 LAMA1 LAMB1 MAP2K7 MAP3K15 MBNL1 MIDEAS MRAS MRPL10 MTNR1B MYO5C NDUFAF6 NEUROG3 NOTCH4 OTULIN PABPC4 PAM PCGF3 PDE3B PDIK1L PEPD PKIG PLEKHA1 POU5F1 PPARG PRC1 PROX1 PSMD14 PTGFRN QSER1 RAI1 RASGRP1 RBM28 RFLNA RNF6 RREB1 SBNO1 SETD9 SGPL1 SHBG SHQ1 SIPA1 SLC10A4 SLC12A8 SLC22A3 SLC25A26 SRGAP2 ST6GAL1 STARD10 TBCD TBL1X TCF4 TCF7L2 TET1 TFAP2B TGFB1 THADA TM6SF2 TRIM59 TSHZ3 UBE2E2 UBE3C USP36 USP45 VEGFB WFS1 ZBTB38 ZMIZ1 ZNF236

Column: 41588_2024_1947_MOESM4_ESM.xlsx-T4-Supplementary_Table_4_Replication_results_of_novel_common_or_low_frequency_variants_MAF_0_001_associated_with_risk_of_T2D
Genes (21): ATP2A3 CALB2 CCND3 COL4A2 DMRT2 ERO1B FAM174A HMGA1 HMGA2 HNF1B LAMB1 MAP3K15 MRPL10 MRPS6 OTULIN PSMD14 RTL1 SLC25A26 TBL1X TNFSF4 VEGFB

Column: 41588_2024_1947_MOESM4_ESM.xlsx-T5-Supplementary_Table_5_Replication_results_of_novel_rare_or_population-specific_variants_MAF_0_001_associated_with_risk_of_T2D
Genes (7): GCKR HNF4A IKZF2 KCNV1 MIDEAS PPARGC1A USP45

Column: 41588_2024_1947_MOESM4_ESM.xlsx-T8-Unnamed_15
Genes (22): ABCC8 AKT2 APPL1 CEL DYRK1B GATA4 GATA6 GCK HNF1A HNF1B HNF4A INS KCNJ11 LMNA NEUROD1 PDX1 PIK3R1 PLIN1 POLD1 PPARG TBC1D4 WFS1

Column: 41588_2024_1947_MOESM4_ESM.xlsx-T8-Unnamed_25
Genes (30): ABCC8 AKT2 APPL1 ASB14 CEL DYRK1B GATA4 GATA6 GCK GTF3C5 HESX1 HNF1A HNF1B HNF4A INS INS-IGF2 KCNJ11 LMNA MYL7 NEUROD1 PDX1 PEX11A PIK3R1 PLIN1 POLD1 PPARG R3HDML SPIB TBC1D4 WFS1

Column: 41588_2024_1947_MOESM4_ESM.xlsx-T8-Unnamed_42
Genes (21): ABCC8 AKT2 APPL1 CEL DYRK1B GATA4 GATA6 GCK HNF1A HNF1B HNF4A KCNJ11 LMNA NEUROD1 PDX1 PIK3R1 PLIN1 POLD1 PPARG TBC1D4 WFS1

Column: 41588_2024_1947_MOESM4_ESM.xlsx-T9-Supplementary_Table_9_Replication_results_of_variants_of_intermediate_penetrance_VIP_in_Monogenic_Diabetes_genes
Genes (5): GCK HNF1A KCNJ11 POLD1 WFS1
